Paper: PMC12353824
Gene lists read by software from the paper's tables and supplementary files (Rummagene). Names were converted to human gene symbols, whatever the organism studied; row order is not kept.

Column: 41591_2025_3831_MOESM3_ESM.xlsx-Table_of_Contents-Table_of_Contents
Genes (6): MMP11, SDCBP, CRYBG1, CD82, ST7, DENND2B

Column: 41591_2025_3831_MOESM3_ESM.xlsx-ST2-EntrezGeneSymbol
Genes (2177): CADM1, MFNG, FERMT3, STOML2, NT5DC3, GDI1, SPINK8, ATP1B3, THBS3, MANSC4, MRPL21, CHCHD10, CEL, VSIR, SEMA3G, IL22, LRIG3, JTB, RBL2, NIT2, SCUBE3, GAD1, IGFBP5, RPS6KA6, PRDX1, SLC35G2, SEC13, MSR1, SOD3, CBS, PITPNA, NEGR1, PDCD5, LY6G6C, CDNF, PDGFRL, CNN2, ERAP2, PCDHGC3, SMTN, CSK, CDCP1, SMPD1, ATXN3, PLAUR, APBB3, SVEP1, SPACA3, ASAH2, RGS10, DLL1, UBE2D2, ANXA1, CFL1, CRYBB1, GLIPR2, CD248, ADAMTS13, CAT, DIPK1C, FETUB, USP14, STX6, SVIP, GGA1, DLL4, PRKCB, UMOD, TMED2, SSMEM1, IDH1, IL13RA1, NSDHL, CTSZ, ADGRF5, ALDH5A1, JAG1, BMP6, IDS, RFNG, CHRDL1, BMPR2, HAPLN4, TREM2, CFHR5, CXCL8, RBP7, IGF1, IL5RA, KPNA6, DPY30, GM2A, ACP6, FGL1, ART3, C1GALT1C1, PSMB9, VWC2, CPN2, EIF3G, EIF2S1, PLXND1, PCYOX1, PI3, LSAMP, VWF, NEFL, MAPK14, NCK2, PLEK, FCER2, MAGI2, ACAT1, UBE2L6, COL28A1, TALDO1, PRDX3, C1RL, FSTL3, RAB18, KIT, PAM, PDGFD, NDUFV2, HJV, PHEX, TTC1, ADAM15, C2, CSF2, AGR3, AKR7A2, ACP5, NGF, LRP8, SYT5, IRF3, CFAP45, ABO, THSD7A, FAM174A, PTK7, FAF2, SAT2, SECTM1, MAT2B, ADAMTSL1, TGFBI, ST8SIA2, NME1, ARHGEF10, SRA1, PMM2, FRZB, ADPRS, FGFR1, SIGLEC14, ENTPD1, INHBC, EIF4A2, SRI, SFTPD, IL17RD, CBX1, RAB14, IGSF3, IGF1R, CRHBP, A2M, HNRNPDL, ARFGAP1, TOM1L1, MMP16, SLC14A2, ATG4B, TCTN2, CNTN4, RNF114, POSTN, KRTAP2-4, GZMA, CTSO, CTNNB1, CNTN5, CCL11, SPINK5, TAGLN3, NOTCH1, PRSS1, LRRC3B, METTL24, CSRP1, CCDC134, ANGPTL1, RUFY1, GNLY, IGF2, GDI2, PARP1, POGLUT1, MAPRE3, CD27, EPHA10, KIR3DL1, UNC5A, TNS4, TAFA5, RAB1B, KRT16, DBI, CHST11, GNPDA1, CD96, LTBP4, EFNA5, ALDOB, FMOD, C11orf68, UBB, SLC3A1, VWA1, BOLA1, XXYLT1, BPNT1, ACVR2A, RSPO3, ARL6, LILRA3, PARVA, DOC2B, ANXA5, METAP2, SYTL4, MRAP2, CST8, RIDA, HIBCH, ASMTL, EPHB4, POMGNT2, GABARAP, APCS, CCDC80, ENPP2, ENTPD6, TREM1, MGAT4C, PROS1, IGFALS, PPP1R1A, FUT5, GXYLT1, USP21, APOM, SH3BGRL2, FAM3B, KREMEN1, PPM1A, SIGLEC9, AKT2, APBB2, TICAM2, HMBS, KLK15, GLUL, TAFA4, AASDHPPT, PAX4, SCUBE1, CYB561D1, SPP1, RAB5A, MINPP1, CREB3L4, ANG, LRP12, CBR1, CBR3, FBP1, MAPK1, UFM1, CHIA, TRDMT1, KIRREL3, TNFRSF14, AHSG, GPC6, IFI16, ECH1, STMN2, CCDC50, DNAJC10, C1orf226, CBL, IFNLR1, UBE2D4, SEMA6B, ACAA1, PCDHGA12, ISOC1, SEMA5A, NCMAP, FLRT1, CPLX2, UBQLN4, PEX14, ACE, SMOC2, HTRA2, IL6ST, TGM2, CRYGD, CALY, SOD2, UCHL1, AIMP1, CALCOCO2, CLINT1, FLRT3, UROD, CPB1, MUL1, PDXK, XPNPEP1, GPCPD1, PRSS22, B3GALT6, STATH, AGAP2, ANGPT1, SORCS3, NQO1, GUK1, WWP1, TRABD, CAPN2, ITIH4, BPIFA2, LIN7A, CAPG, MTAP, GAS6, PLXDC1, GFAP, HSPA8, TCN2, C1QTNF5, FGF17, IL27RA, SPOCK2, MSMB, PTGFRN, IRF6, RUVBL1, RAB31, FCGR3A, PCDHA4, TFF3, ST6GALNAC6, TNFRSF13C, TMOD3, DCTN2, B2M, HPRT1, NOTCH3, GAA, LRRTM1, ADH4, PROC, FGFBP3, BAG2, GALNT2, TRIL, FAM177A1, FSTL1, IL17B, TXNL4B, ATG7, TBXAS1, RNASE6, TNFAIP8, SH3GL3, NRG2, MAP1LC3B, REG1A, SMAD4, SARS1, NAP1L2, LUM, HTN3, AHSP, P4HA2, TPMT, BGLAP, CNRIP1, POMK, IL11RA, IAPP, ARHGAP25, GBP1, SFRP1, PVR, DKK3, CNN1, KIAA0319L, NDC80, BAGE3, ADI1, HSD17B8, CFH, SIRPA, IL19, F2, RFESD, ENPP6, C1orf56, RYK, SLC30A5, CLCA2, TSG101, HRAS, C5, TYRO3, NDUFB8, PDXP, CDH17, GPC1, B4GALT6, TNFRSF17, SH3BGRL3, SV2A, EEF1D, CD86, NLGN1, EIF4EBP1, TMEM230, TMCC3, UNC5D, VEGFD, NCF1, CD59, PGRMC1, KARS1, SIRT5, PF4, HS6ST3, CREBBP, NUDT5, NSFL1C, IGFBP1, ATRN, TP53I3, BMPER, NXPH2, SPINK2, CFI, PNLIPRP2, LAYN, IFNA10, DNAJB12, ERBB3, MYZAP, SPAG11B, PDIA6, ARSA, GHRH, CAPSL, PGLYRP2, SERPINC1, CLEC2L, APOA4, EEF2K, DEFA5, ST8SIA4, CYTL1, LRRC4B, GPC2, UBE2I, TNFRSF19, VTI1B, NTM, ADA2, HERC5, RAB1A, CTHRC1, DNM2, IGFBP4, LRTM1, TRA2B, CHP1, NFKBID, GALK1, STX3, AKR1A1, SURF1, VTA1, CRMP1, FH, TMEM25, IL20RB, MAPK9, VSIG2, ZP4, HP, NCR1, CGREF1, COMP, CLIC2, GDA, ARFGAP2, TNR, PLXNB2, FJX1, ADAM9, RAB3D, CST6, CRABP2, ARL15, RSPO4, WFDC1, NELL2, PGK1, CASS4, LGALS1, TNFRSF10D, SCG5, CTSK, SNRPF, ARL11, COL3A1, EDA2R, CXCL12, ACVRL1, RBM3, CCL16, TNFSF12, HPCAL1, FADD, THPO, FGF7, ASPA, MXRA7, CCT5, TIMP1, BRSK2, HNRNPM, LCN2, CNTNAP2, IGFBPL1, CD5, UCMA, PGD, STAU1, CADM2, CSF1, B4GALT7, TXNDC12, POLR2K, RARRES1, CNPY3, LRRK2, EFNB2, UBC, NT5C3B, MYO6, CD93, PPARA, CXCL16, CHI3L1, GLIPR1, ANK2, KPNB1, UBE2G1, GPNMB, FOLR2, CARD18, EIF1B, PZP, DUT, PIANP, ERP29, CDH5, CHGA, GSTP1, RBM22, C1QTNF3, PRCP, SERPINA7, PCSK1, MATN4, CISD1, TPSB2, EGF, NDRG3, DPYSL2, NUTF2, GPD1, IGFBP2, ARFIP2, MUC1, SMPDL3A, OXT, EFNA3, DAO, MDH1, COL6A1, NPPB, LYN, CACYBP, MXRA8, ADAM12, CACNB4, CDH3, CA6, EFNB1, LIPN, CDC42BPA, IL16, SMOC1, CLEC11A, THBS4, PSMB5, APOH, UCHL5, HOPX, CHIT1, CYB5R2, IL17C, RBBP4, UXS1, GNPNAT1, ASCC1, CD14, AMY1A, TPRKB, PRKCSH, FCGR3B, YWHAB, IL18R1, LARGE1, MILR1, CCL5, DSG2, CLEC12A, H6PD, TNXB, HTRA1, NPDC1, SORD, SHANK3, MGAT2, ANXA2, SRXN1, ECHS1, ECI1, GAGE2A, BOC, BMP7, OSBPL9, SDCBP2, APLP1, CLGN, MFRP, SERPIND1, KITLG, RAET1L, NRG3, MB, RHEX, EMILIN3, RALA, TAGLN, FCMR, BAMBI, GCK, APOL1, BLVRB, PRSS8, ARL1, COLEC12, SCIN, LAG3, LRFN2, CAPZA1, ALDOC, TLR3, ACADSB, STOML1, HLA-G, SELENOS, GLRX3, KRT17, TMEM38B, ACBD7, IFNGR2, RAD23A, SOCS3, TMEFF1, DPT, SPARCL1, QDPR, RAP2A, MAP2K1, HSPD1, LGALS3BP, C1QL1, PLAAT4, ASPN, CKS1B, VPS4A, IGSF8, CALB2, CAB39, WBP2, POFUT1, UBE2V2, IL1RAP, UBLCP1, PEA15, CETN2, TIE1, MAN2B2, SLIT1, POGLUT3, NMU, RBP4, WWC1, GEM, COL15A1, ROBO2, REG3G, CADM3, CD300A, HSP90AB1, FAM234B, GCLM, HNRNPA1, BID, NCAM1, LRRC32, LEP, CD300C, RACGAP1, LYZ, ALDH2, MIMS1, THTPA, B4GALT2, ICAM2, NDRG1, NT5C, MOB4, LAMTOR2, CRIP2, CALCB, GNAI1, SIGLEC12, TMED10, ARSK, TAFA3, RANBP3, UNC5B, TPP1, PLXNC1, PKN1, MICOS10, FAM3D, FKBP7, HSP90B1, B3GAT3, ALCAM, SNTA1, KCNA10, NLRP10, CNPY4, GRHPR, CIRBP, YWHAG, HERC1, ATP13A1, SEMA4B, PPCS, PXYLP1, COX7A2L, COL20A1, ENG, CDH7, ADGRB3, H2BC21, DNER, CLEC4M, RNASE4, NETO2, AGO1, RPN1, GJD2, PPP2R1A, CST2, LILRB1, PCDHA7, EPHB6, CYB5D2, MAPK3, HSPB6, ROR1, OLFM1, DCUN1D5, RELL1, SLC22A16, TAPBP, EPHA3, PCOLCE2, SLITRK1, OAF, SCG3, COL6A3, PDE11A, CD5L, LEAP2, ARAF, PPT1, IL1A, CYP3A4, C8G, PUF60, BRAT1, EFNB3, YWHAH, PPA1, RAMP1, MST1, CLU, DEFB1, AKR1B1, MAGEA8, TMEM132A, SELENOW, BPIFB1, PIR, PRL, S100A4, SUOX, ABL2, CSNK2B, GSTK1, BCHE, ACYP2, ARHGAP5, HNRNPF, EGFR, SIRPB1, PDCD6IP, MFAP4, EPHB1, RPL30, SHH, COL6A2, COL11A2, ST13, CAST, SOD1, TMEM106A, NOTUM, S100P, EHBP1, NEU1, GABBR2, TNFSF15, PRLR, HYAL1, RNASE3, CNTN2, PTPN11, ACP2, SPN, GP6, DNAJB11, LILRA4, REG3A, VIM, ZFAND1, KLK13, GATM, LMOD1, EDC4, SDHAF2, DEFB113, BDH2, APAF1, ST3GAL6, ALPL, DDAH1, PDIA3, STX12, ADH6, SELL, TJP1, PPP3R1, HGS, ADAM11, VCAM1, CPA4, NAGPA, CFTR, SEMA4C, UBXN4, MAN1B1, SERPING1, C4BPA, TIMP2, LGALS7, B4GALT1, DGKB, SPINT2, HSPA1A, IDI1, PGP, CPNE1, A1BG, CHKB, APOC1, CD58, CHMP2A, MFN1, KNG1, APP, HSPA1B, NPFF, GALNT1, PTGR2, NRG4, PLXNA4, NEFH, FLT3LG, PET117, CRK, LRRTM2, APEX1, KLK7, ICOSLG, MDK, LECT2, GLT8D1, INSR, SPINT1, TXNDC5, SGTA, CREG1, TNFRSF21, ENO1, LST1, SYNE2, CBLN1, AGT, PSMB1, ADSL, HMGA1, TMEM132D, PDGFC, MACO1, IGF2R, SCARF1, SEPTIN11, CFL2, CCL18, PKP2, CRH, HAPLN1, IL17D, ESM1, PLXNB3, KLRC3, POFUT3, CFHR1, RAP1GAP, SDSL, DOT1L, CHRDL2, TRIP10, CD8A, UBE2K, MYG1, NAIF1, HGF, MIF, SERPINA3, NRP2, GRB2, SPON2, S100A16, PTHLH, DPYSL3, CA10, FCN1, CDH12, TXNDC15, RBM46, SLITRK6, NME2, SERPINA1, VAPA, IGFBP6, RPS27A, ACAD8, MDGA1, NXPH1, PDYN, SERPINA5, COTL1, CD83, GSTM4, UBE2G2, OMD, B3GALT2, DKK4, NPTX1, DLG2, LILRB4, NRGN, S100A5, SCARF2, SCN2B, NLGN2, LCAT, GDF5, MADCAM1, UCN3, KLK14, PCSK2, CAND1, ISLR2, PSMD5, GUSB, CHST5, TPI1, ZG16B, DTD2, RAB13, SDF2, GPR68, CCN4, OLA1, PKD2, HAGH, PIGR, GFER, SPINK13, TMPO, VIT, RFFL, ACHE, CABLES2, CLTA, ITGB2, FTMT, BTD, F7, NPNT, LCP1, TPPP2, CD48, SHBG, NT5E, CAMK4, TEX29, DLG4, PKM, CCL15, FUT8, CYB5A, HNRNPR, BSG, SPON1, STMN1, NETO1, SST, PHPT1, PLD5, NID1, CERT1, BTN2A1, RBP1, CFHR2, SDC3, LRP2, RNASET2, SERPINF2, TWSG1, MVD, SDCBP, SKIL, GOT1, DCLK1, UFC1, CD177, KISS1, USP15, PSG9, PLA2G7, FLT1, ALB, C6, CSF2RA, COCH, PGLS, ITIH5, TOLLIP, EIF4G2, CHRD, GC, DDX39B, CSF3, PCDHB10, ST6GALNAC5, IGDCC4, INHBB, KDR, GFRA1, GMFG, ADM, EDAR, CYCS, LRIG1, PRDX6, DLK1, IL36G, RBBP9, ACBD6, CTSB, HEBP1, SRC, ERLEC1, COPS2, GPI, RDX, ADGRE2, CTSF, FHIT, INSRR, AP2A2, DKK2, PCBP1, DHFR, RSPO1, ADAM10, MPZL1, FKBP6, UBA2, OBP2B, JUND, NRXN3, SIAE, CDH1, COPS7B, ICAM1, FUT2, IL36R, SMURF1, IL20RA, PSMD9, HPX, AGER, CCL2, LRP10, TNRC6B, DSTN, JAM3, NAALADL1, SIRT2, APOA2, ADIPOQ, ACOT13, SERPINB8, GLCE, HARS1, MAPK10, TMEM106B, MDGA2, ERP44, CDC34, NFASC, GHR, GGH, HSPG2, EFEMP1, F8, NTRK2, FBP2, TK2, LIFR, C1QC, TP53I13, JAM2, CD46, SORCS1, TBCA, GALNT10, LRP11, GPC3, FBLN5, CNDP1, A1CF, KLK8, ERAP1, DTD1, HLA-DQA2, SERPINB13, TMEM59L, EPDR1, IGFBP7, MARK3, FKBP14, GSTM3, NTRK3, HNRNPA2B1, PAPPA, ROR2, NBL1, GNS, CSMD2, SMC3, AMH, HSP90AA1, BLK, TXNRD1, RIPK2, PCDH9, LDHA, PSAT1, FLNA, SUMO2, CD55, CASQ2, ARL3, CCL19, LAP3, B3GNT8, CRTAM, NPTXR, CCL28, SMAP1, PGAM1, ADGRG1, CXCL11, CCT8, MANEA, SFN, TMPRSS5, PYGL, GALNT16, SPINK6, NRXN1, AK1, NLGN4X, IFIT3, PNPO, MPP7, SLITRK5, MSRA, CST3, COLEC11, XCL2, ECM1, GPC5, HPD, SCMH1, UBL4A, FSTL5, RRM1, IGFBP3, TNFRSF1A, LGALS3, MAGEA3, ALDH1A3, C14orf93, PCYOX1L, AMIGO2, BCAM, CD33, CST4, CTSH, SCGB3A1, FAM171B, SET, STX8, SLITRK4, EIF4E, CD63, IL2RB, LAMC2, DVL2, KLK11, NSF, OLFM2, DNAJB9, TSSC4, RAB11A, MDH2, BCCIP, RAF1, CD109, CA5A, A4GALT, HDHD2, SWAP70, CBLN4, FABP3, AIF1, LGMN, IL33R, RAD23B, YWHAQ, KYAT3, CLSTN3, C3, WNK3, TMEM132C, CR2, PTPRS, TNFRSF8, REG1B, PELO, CXCL1, KIAA1549L, CPLX1, TGFBR3, TBCE, MAN1A2, F9, MYDGF, CNTN1, MCL1, PGR, HAMP, RTN4R, CA12, FEN1, ADGRE5, OLFML3, EPHA7, S100A13, C9, CAMK2B, ITM2B, LANCL2, U2AF2, STX7, ANTKMT, PEAR1, DLK2, BCL2A1, KIF3A, CASP10, HSPA9, LMAN2, IL12RB2, BCAN, FGFR3, PFKFB3, ZYX, TAFA1, IFNB1, ANXA11, MYL12A, ALDOA, SORCS2, EIF1AY, RGS21, MET, DCN, EFS, ADPGK, F5, GAPDH, RAN, ELMO1, NAXE, EIF4H, AGFG1, FSTL4, PTGR1, ITIH2, MYL12B, BOLA3, TFF2, PPIH, GMDS, UBE2V1, CSRP2, SFRP4, REG4, MMP1, RPSA, KCNE5, PLCB1, FOLH1, CXCL6, IDUA, TMEM9, DDR2, CS, QPCT, DPP7, PTPRJ, PCSK7, HIF1AN, MICA, C1QTNF1, ADAM22, DNAJB14, PRSS27, RHOG, CTSS, EDA, PSME1, MMP2, CD7, EFNA2, POMC, WIF1, CAMP, RNF8, DHH, KIR3DL3, HBQ1, ICAM5, CSMD1, ARHGAP30, GLA, FAS, SPOCK1, G6PD, HNRNPD, STX2, HGFAC, SH3GL2, FASLG, AKR1C3, C11orf87, B4GALNT1, ASL, CLEC3B, ADGRG2, ARL4D, IL15, FAHD1, SHANK1, MAPK11, FUT9, LRRC4C, ARRB1, DCUN1D1, CRISP2, BST1, APOA5, EPHB3, FCGR2B, IFNGR1, DLD, PSMA7, AMY2A, IFNAR1, KLK10, TNFRSF11B, LIN7B, PCOLCE, EDIL3, NLGN3, ACY1, NUDC, SPACA5, APOB, RHOA, ETS2, PMEL, OTOR, JUP, EFHD1, NCAN, CCL22, IL1R2, HPGDS, VEGFA, RAB27A, OVCA2, CSF1R, VPS26A, NANS, CCL23, COMT, LY75, DEAF1, QSOX2, SCGN, TF, ITIH1, PAK6, ILF2, DBNL, KIFBP, ATP1B2, GALE, BLVRA, BTN3A3, EZR, BMP4, IL36A, ARPC1B, TNFRSF1B, COL1A1, PRKG1, RAB5B, GP5, AAGAB, PTN, VWA2, KAZALD1, NR3C2, CD163, NELL1, MAPRE1, IL1R1, PAFAH1B2, DHRS9, MPZ, NAGLU, EPHB2, ADAM23, IGFLR1, COL2A1, NIP7, CD79A, TENM4, CARHSP1, HAVCR2, FAM241B, PSMB4, TPST1, STX1A, MATN2, LRP1, APLP2, SLITRK3, TBCB, LY86, MMP3, ARL2, CD68, EPB41, RNASE1, GABBR1, CDON, CTSD, PLOD3, B3GNT2, ROBO1, GOLM1, ATF6, KRT19, HPGD, SLIT2, MAPK8, VHL, IL17RA, RAC1, TPST2, VASP, UBE2E1, HSPA5, SEPHS1, GRIA4, PPP1CC, PARK7, HIPK3, FABP4, MAP2K4, SELPLG, DIABLO, OGN, PPBP, ALDH1A1, CCM2, DNAJA4, RARRES2, STAMBPL1, GAS1, BGN, NRP1, IL15RA, SPRN, CLSTN2, MEMO1, HNF4A, C6orf89, CRELD1, RRAS2, EFNA4, PNP, GRID2, CDKN3, CRIP1, TPSAB1, MRC1, CASQ1, PDE6D, ENOX2, SIRT3, RCN1, TNFSF13B, CFC1, CDH15, SMIM9, COL18A1, STAT3, WNT5A, FKBP3, CPB2, ISG15, ELL2, SEMG1, MANBA, AP1G2, RNASE2, CPE, DNASE1L2, KCNMB3, CFD, FGF1, DUSP26, HTN1, MANF, MESD, MFAP2, TLR5, PTPRD, MIA, IL9, QPCTL, HS6ST1, SYT4, PCSK9, PCSK1N, EBAG9, ARF1, STC1, ACP7, MRPL58, PGAM2, NCALD, MMP7, TTC9B, DSC2, ESAM, NPTN, ANGPT2, CYRIB, PTGDS, SELENOM, PCBD1, SEMA4A, RAB4A, TRAPPC3, CRIM1, CFB, MUSK, CD1A, RETREG1, LTB4R, CHST1, F13B, ASGR2, HLA-DRB3, CLCNKB, PPA2, CNTFR, ATP2A3, AHSA1, DPEP2, FBLN1, VSNL1, GRN, GLRX, LBP, IL3RA, C1R, TNFRSF18, GSR, MMP9, TST, UNC5C, CA11, DPYSL5, SCARA5, PCDHGA10, PRKAR1B, VEGFB, GRB14, MAGEA10, RCN3, ART4, SEMA4D, CHST12, ESD, RMDN1, GOLM2, LINGO3, AGRP, CCN2, AK2, FCN2, EVA1C, CRTAC1, UBQLN2, MFGE8, REXO2, PCDHAC2, CHGB, APOE, FAM20B, CDC42, PDGFRA, PPIF, SIGLEC5, FBXL4, PLXNA1, LRRC52, STK24, PHGDH, AARS1, DSG3, PTPRR, THBS1, GSN, EDN2, ITSN1, MYOC, NPS, LILRB5, TLL1, DNAJC18, PFDN5, PPIC, MAPKAPK3, ASB9, IGSF11, GNPTG, TFPI, ST3GAL1, CCN5, STX4, OMG, LRRC15, KIRREL2, SEMA3C, SUMO3, BPNT2, EID3, PDGFRB, RGS7, OMP, LYVE1, TIMP4, TESC, SGF29, PEF1, PLA2R1, HSPA13, CTRB2, OCRL, HMGCS1, FAP, SERPINB1, HBZ, TP53I11, MGP, MGAT4B, PFKM, NUDT3, RDH16, YWHAZ, PLD3, SEZ6L, PSAP, ING4, ASAP2, CLEC4G, PRSS3, LAMTOR3, CAPNS1, EPHA4, DMKN, IL11, CFP, KL, RAB21, TSTD1, CANT1, EMC4, AMY2B, SULF2, LINGO1, MRPL14, LTF, CNMD, NRG1, LOC102724197, CPQ, CCL21, EPHA5, CTSV, SPTLC1, NAT1, C1S, TMEM132B, RAD51D, SAA4, PA2G4, VPS25, ENO2, ITPA, TIMP3, FGG, PCDH10, LEPR, DDR1, PRKCG, PSMA5, HSPE1, ENTPD2, KLB, PRND, TFPI2, PDE5A, KIAA0040, PEBP1, GABARAPL1, LEFTY2, SMIM24, RELT, AKR7A3, ALK, DSCAM, MAN1C1, NEO1, HRG, NDRG4, APCDD1, MOB1B, MATN3, DDOST, MRC2, OPCML, NID2, NTN1, TNC, CA1, ARHGAP1, CLIC5, TFRC, FCN3, GLRX2, CACNA2D3, AFM, CLIC4, LMAN2L, CRIPTO, AOC1, TAGLN2, PRRG4, SERPINF1, RET, TKT, FKBP4, SEMA3E, EDDM3A, WFIKKN2, DNAJB2, PIN1, RPL12, ESRRA, ENPP5, TREML2, NMS, CHST15, NUDT2, HTR7, CCL14, CAMK1, SCGB1D2, DCTPP1, UGP2, HHIP, PLTP, EGFLAM, KLKB1, UBE2N, GABARAPL2, CYTH4, PPP1R2, TOR1AIP2, SHC1, RRM2B, KRT20, NMB, LRP4, PPIA, MARCKSL1, S100A6, UBE2D3, IL6R, F10, LANCL1, CCK, SELP, TMX3, POR, SPINT3, GHRL, NAGK, RAB22A, COX5A, TAPBPL, ANGPTL3, LILRB2, CTSA, LILRA5, CRP, CRYGS, EBI3, RETN, FLRT2, PDLIM4, VTN, TAX1BP1, PLA2G2A, MCEE, CSRP3, RASA1, WFDC2, ATF6B, RAB6B, TPT1, PENK, DDX6, ALKAL2, LOXL3, SIGLEC7, MMP19, ADGRF1, STAR, RHOC, GIP, ULBP3, LILRA2, ENTPD5, STX10, ANXA7, SERPINE2, PLG, HAAO, KAT2A, PCLAF, CRADD, PTPRU, GSS, VAT1, FGF19, FAM171A1, GDF15, ID1, NAP1L4, SERPINA9, MAP1LC3A, CNP, RSPO2, GLO1, PLOD2, CLEC4C, SLIT3, CHL1, FAH, MMP14, GMFB, SPINK14, FCGR2A, AGO3, PANK3, NBR1, MLEC, F11, NDST1, MSMP, CLMP, SCGB2A1, VSIG10, HHLA2, G3BP2, GAP43, DYNLL2, AKT3, NUDT9, SDF2L1, SPOCK3, AMBP, OLR1, CRLF1, NOG, SPATA9, CLIC1, RGMA, TINAGL1, A4GNT, SEMA7A, TMEM52B, SLPI, MLF1, COLGALT1, TRIAP1, VASN, NPTX2, CCN3, STUB1, CPXM1, KEAP1, SLAMF7, CD209, NCAM2, GALNT13, BPGM, ANP32B, BIN1, ZNF18, ARF3, ACP1, VAMP2, HOMER1, NAPA, FCGR1A, INHBA, SUGT1, REN, NPW, HMOX1, HEXB, VTI1A, SUMF2, NAALAD2, ERH, ATP1B1, DCTD, VPS29, JMJD6, FAM163B, NRCAM, CHMP2B, CD274, ACAN, ARHGDIB, TMEM87B, TMEM8B, NTN4, XG, VNN2, FIS1, NGFR, TRABD2A, AIDA, NTNG1, EDN3, IGBP1, ELANE, FN1, CRKL, PGF, COG8, IL18BP, IGLON5, YWHAE, ENAH, ABHD14A, RGMB, TARS1, KIR2DL3, IMPA1, ITIH3, EIF4A1, WARS1, LDHB, CLSTN1, JPT1, RHOB, ROBO4, TIMD4, KERA, APOA1, SERPINA10, GZMK, KIR2DS2, CR1, FTL, TNFSF8, CHFR, ATOX1, GSTO1, IL34, CKMT1A, PSIP1, TOR1AIP1, AKT1, PREP, CNOT9, GFRA2, PRKACA, PSMB2, C7, PRSS2, AGRN, LGALS9, SERPINA4, NQO2, ITGB7, SPART, ACAT2, LYG1, GBP2, SYT11, HSF2BP, DUSP15, NMRAL1, STXBP6, CPD, RNF122, CER1, NUCB1, UST, PNLIP, ANTXR2, LEMD1, CPVL, MYL7, RAB39B, ADAMTSL2, MANSC1, CXCL10, CHAD, SELE, SEMA6A, ASPH, DSCAML1, THBS2, KRT18, L1CAM, LRTM2, CPM, CA3, EPHA2, CDKN2B, CNOT1, NAAA, AZGP1, WNT3A, TAX1BP3, CD320, COXFA4L3, CD200, DARS1, SPARC, SULT1E1, FOLR1, PSME2, CST1, ENPP7, AIF1L, SAXO6, STMN3, NUDT16L1, ARL5B

Column: 41591_2025_3831_MOESM3_ESM.xlsx-ST11-EntrezGeneSymbol
Genes (54): ENPP7, SMPDL3A, ERAP2, LRP11, SFTPD, NT5E, FAM3B, KLK11, SEMA3E, GSTO1, CLEC4C, SIRPA, SPARCL1, SPINK6, MST1, CYB5R2, TAPBPL, ENTPD5, CPB2, MAN2B2, ENTPD6, LILRB2, MMP7, ART4, ESD, ACP1, PLXNB2, ICAM1, VNN2, ADGRF5, RARRES1, TNC, KIR2DL3, GSTP1, CLEC12A, LIPN, PDGFRB, BST1, SERPINA10, PCSK9, CLSTN1, SIRPB1, ABO, FAHD1, TAPBP, FCN2, LTF, CD177, FUT8, NQO2, KLK10, TCN2, MICA, AOC1
